Paper: PMC7931612
Gene lists read by software from the paper's tables and supplementary files (Rummagene). Names were converted to human gene symbols, whatever the organism studied; row order is not kept.

Column: 40104_2021_Article_563.nxml--Target_gene
Caption: mmol/L dNTP mixture, and 10 pmol each of gene-specific forward and reverse primers (Table **3**)  List of primer sequences used for quantitative real-time PCRForwardCEBPACEBPBCEBPDCEBPGCEBPZSOX2SOX3POU5F3TP53NANOGGAPDH
Genes (7): SOX2, CEBPD, TP53, CEBPG, CEBPB, CEBPA, CEBPZ

Column: 40104_2021_Article_563.nxml--Gene_symbol
Genes (10): SOX2, NANOG, TP53, CEBPD, CEBPG, SOX3, CEBPZ, CEBPB, CEBPA, GAPDH
